Gene lists read by software from the paper's tables and supplementary files (Rummagene). Names were converted to human gene symbols, whatever the organism studied; row order is not kept.

Genes (81): ACADL ACTC1 ACTG2 ALKAL2 APOD ATP1A2 BAMBI C3 CD53 CD69 CD74 COL1A1 CPA3 CX3CR1 CXCR4 CYBB CYSLTR1 DCN F13A1 FCN1 FGF7 FHL5 FLNC FOLR2 FOSB G0S2 GMDS GPC3 GREM1 GZMK HBB HCST HLA-DPA1 HLA-DPB1 HLA-DRA IL13RA2 IL1B IL2RG IL6 IRF8 ITGA10 LAIR1 LCP1 LUM LYZ MCAM MRAP2 NCF2 NCKAP1L NCS1 NEXN NPTX2 PARM1 PCDH20 PDE8B PECAM1 PLAC8 PLD5 PPP1R3C PROM1 PRUNE2 RNASE1 RYR2 SCRG1 SELENOP SELL SEMA3D SFRP2 SFRP4 SIK1 SLC2A3 SLMAP SPP1 SYNC TC2N THY1 TIMP4 TMEM176A TYROBP UCP2 VCAM1
Column: Table_3.xlsx-DEGs-Screen_for_significantly_different_gene_files_DEGs_based_on_adjusted_P-value_0_05_and_log_fold_change_FC_1; Table_3.xlsx-Expression_profile_files_of_DEG-Expression_profile_files_of_DEGs
Caption: Figures 1A, B . Collated results for all genes and DEGs are provided in **Supplementary File 3**  Click here for additional data file

Paper: PMC9633949
